Source: Rummagene, which extracts columns of genes from supplementary tables. Genes are given as human symbols even where the study used another organism, and not in the table's order.

Genes (39): ABCA1, ABCC4, ACP2, ADCY6, AGPAT5, AKAP12, ALDH1A3, ALDH2, ANXA5, ARHGAP15, BCL2L12, CDH13, CHD1L, CPA4, CTBP1, DCUN1D3, EFNB2, ERP44, FMNL3, FMR1, GBP1, HMGA2, LAMC1, LGR4, MAD1L1, MCM4, MRC2, NCAPH, NCK1, PCDHGA9, PRDX2, PROCR, PYGB, SLC25A22, SLC38A2, SOAT1, TFPI2, UBXN1, YAP1
Column: 41419_2025_7617_MOESM1_ESM.pdf-0-Unnamed_0

Genes (24): ADCK5, ADISSP, ANO6, CD40, CUL5, EHD2, GALNT7, GOLT1B, GSTM2, GTPBP2, IFITM2, ITGA2, ITGB3, MTCH2, MTFR1, MYL9, PAPPA, PTPRE, PTPRG, SHC1, SIRT6, TRIM21, TRIM22, VEPH1
Column: 41419_2025_7617_MOESM1_ESM.pdf-1-MGME1

Genes (14): ATM, CCL2, CDKN1A, CDKN2B, COL5A1, CXCL3, CXCL8, EGF, FGF2, IGFBP3, IL6, MMP1, MSH2, TP53
Column: 41419_2025_7617_MOESM1_ESM.pdf-13-IL1a

Genes (380): AAAS, ABCA1, ABCB7, ABCF2, ACSS2, ACTR2, ADK, ADPGK, AGK, AGL, AGPAT4, ALDH1A3, ALDH9A1, ALDOC, ALG13, ALG5, AMOTL1, AMOTL2, AMPD2, ANK1, APPL1, ARPC1B, ARPC3, ARPC5L, ASMTL, ATG4B, ATP1A1, ATP1B3, ATP5F1A, ATP5F1B, ATP5F1C, ATP5F1D, ATP5ME, ATP5MF, ATP5MG, ATP5PB, ATP5PD, ATP5PF, ATP5PO, ATP6V0D2, B3GAT3, BACE2, BAD, BCAP31, BID, BLVRA, BRK1, BST2, CALR, CAMK1, CARS1, CARS2, CASP3, CAT, CD274, CD276, CD58, CD63, CD74, CD82, CDC37, CDK1, CDK9, CEPT1, CERS2, CES1, CLTC, CMAS, CMPK1, CNDP2, COL7A1, COLGALT1, COX11, COX15, CPT1A, CRK, CSF1, CTSL, CUL2, CXADR, CYCS, CYP2R1, DAGLA, DBT, DCTN3, DERL2, DFFA, DIABLO, DLD, DLG3, DNAJB1, DNAJC3, DNM2, DPM1, DPM3, DSG2, DYNLRB1, E2F4, ECSIT, EDC4, EDEM2, EEA1, EEF2, EFNB2, EHD1, EHD3, EHMT2, EIF2B2, EIF2B3, EIF2B4, EIF2B5, EIF6, EMD, ENO1, EOGT, EPHA2, EPN2, EPS15, ERCC3, ERCC5, FAR1, FKBP4, FUT8, FYN, GALE, GALNT12, GALNT7, GANAB, GAPDH, GARS1, GBF1, GCLM, GDPD3, GFPT2, GGCT, GMPS, GNG11, GNG2, GNG5, GNPDA2, GPAT3, GPI, GRB10, GRB2, GSTO1, GTPBP4, H6PD, HACD3, HACL1, HERC2, HK1, HK2, HLA-DPA1, HLA-DRA, HLA-DRB1, HMGA2, HSP90AA1, HSPA8, HSPH1, HTRA2, IFI16, IFI30, IKBKG, IMPDH2, IPO5, IPO7, IQSEC2, ITGA2, ITGA3, ITGA7, KMT2C, KYNU, LAMB3, LAMP1, LAMP2, LDHA, LDLR, LDLRAP1, LIFR, LIG4, LMO7, LPCAT1, LSM2, LSM3, LSM4, LSM7, LSM8, LYPLA2, MAD1L1, MAGI3, MAP1A, MAP1LC3A, MAP1S, MAT2A, MBOAT7, MCEE, MCL1, MCU, MGST1, MGST3, MOGS, MPZL1, MRPL9, MSN, MT-ATP6, MTMR2, MYLK, MYO5A, NAMPT, NDC1, NDUFAF1, NDUFAF2, NDUFAF6, NDUFAF7, NDUFV3, NMD3, NME1, NME2, NME7, NOL6, NOTCH2, NRP1, NSDHL, NUDT19, NUDT2, NUDT5, NUMB, NUP35, OCRL, OMA1, OPA1, OPTN, PABPC1, PABPC4, PAFAH1B3, PAFAH2, PARD6B, PDCD4, PEX19, PGS1, PHKA1, PHYH, PI4KA, PIK3C3, PLOD1, PLOD2, PLOD3, PLXNA1, PMVK, PNPLA6, POFUT2, POGLUT1, POLR1A, POLR1D, POMT2, PPA1, PPP2R2A, PRDX6, PRKCD, PROS1, PRPF38B, PSMA1, PSMA2, PSMA3, PSMA4, PSMA5, PSMA6, PSMA7, PSMB1, PSMB2, PSMB5, PSMB6, PSMB7, PSMB8, PSMC3, PSMD11, PSMD13, PSMD14, PSMD2, PSMD3, PSMD6, PSME4, PTDSS1, PTPRJ, RAB27B, RAB5A, RASA3, RB1CC1, RBM28, RDH13, RO60, RPL13A, RPL14, RPL15, RPL26, RPL36, RPL36A, RPL4, RPL5, RPL7, RPLP2, RPN1, RPS10, RPS12, RPS15, RPS24, RPS6KA1, RPSA, RRM1, RRM2B, RRP7A, SACM1L, SAE1, SCP2, SEC22B, SEMA7A, SERPINE1, SGK3, SGPL1, SH3GLB2, SIPA1L1, SIRT6, SLC25A20, SLC25A5, SLC27A3, SLC30A1, SLC38A2, SND1, SNX1, SNX12, SOD2, SPHK1, SPRY2, SRM, SRRM1, SRSF6, SSR4, STIP1, STK3, STX10, SUGT1, SYNPO, TAF15, TAFAZZIN, TAOK3, TBC1D4, TFAM, TFRC, TGM2, TIMP1, TLN1, TMED10, TMSB4X, TPI1, TREX1, TRPM7, TXNIP, UBA1, UBA6, UBE2J1, UBE2L6, UBE3A, UBE3C, UBQLN2, UCK2, UGCG, UPP1, UROD, UTP14A, UTP4, VCP, VLDLR, WARS1, WARS2, WDR41, XRCC4, XXYLT1, XYLT2, ZFP36L1, ZFYVE27
Column: 41419_2025_7617_MOESM4_ESM.xlsx-Cluster1_Pathway2Protein-Unnamed_5

Genes (436): AARS1, AASS, ABCG2, ABHD6, ABL2, ACADS, ACBD3, ACLY, ACO2, ACOX3, ACP5, ACSF3, ACSL1, ACSL4, ACTR1A, ACTR1B, ADAR, ADH5, ADI1, AHCY, AHNAK2, AIP, AK2, AK3, AK4, AKR1B1, AKR1B10, AKR1C3, AKR7A2, ALDH18A1, ALDH1L2, ALDH2, ALDOA, AMDHD2, AMPH, AP3S2, ARAF, ARF3, ARF5, ARHGDIA, ARHGEF6, ARL8A, ARL8B, ASAH1, ASPH, ATG2B, ATG5, ATIC, ATP6AP2, B3GLCT, B4GALT5, BRCC3, C3, CA12, CALML3, CASP6, CCDC6, CD99L2, CERS5, CFI, CHMP4B, CLTA, CNOT3, CNTN1, COA1, COA6, COA7, COASY, COQ3, COQ5, COQ6, COQ7, COX20, COX5A, CRAT, CS, CSTF1, CTPS1, CTPS2, CTSA, CTSC, CTSD, CTSK, CTTN, CUL1, DAAM1, DAGLB, DAPK3, DBI, DCK, DCP1A, DCTN2, DCTN4, DCTPP1, DHCR24, DHDDS, DLST, DNAJA1, DNAJB12, DNASE2, DNM1, DTX3L, DTYMK, DUT, EBP, ECHDC1, ECHS1, EIF3H, EIF4E, ENAH, ENO2, ERO1A, ERP29, ETHE1, EXOSC9, F11R, FABP5, FADS1, FADS2, FAH, FANCD2, FANCI, FASN, FDFT1, FDPS, FERMT3, FHOD1, FLNA, FLNB, FLNC, FNTA, FPGS, FTH1, FTL, FUCA2, G6PD, GABARAPL2, GABRA3, GALNS, GALNT2, GBA1, GBE1, GCC2, GFUS, GGT7, GIT1, GIT2, GLA, GLB1, GLUL, GMPPB, GNPDA1, GNS, GOT1, GOT2, GPD1L, GRHPR, GSTM1, GSTZ1, GUSB, HADH, HAGH, HDDC2, HERC4, HEXA, HEXB, HGSNAT, HPRT1, HSD17B8, HSP90AB1, HSP90B1, HSPA4, HSPA9, HSPD1, IDE, IDH1, IDH2, IDH3A, IDH3B, IDH3G, IDI1, INPP5F, IPO9, ISY1, ITGAX, IVD, KARS1, KITLG, KPNA4, L3HYPDH, LAP3, LARS2, LBR, LDHB, LDHD, LGMN, LIG1, LIMD1, LIMK1, LLGL1, LPIN1, LYPLA1, MANBA, MAP3K4, MAX, MBOAT2, MCAT, MCCC1, MCCC2, MCM2, MCM3, MCM5, MCM6, MCM7, MDH1, MICALL2, MID1, MLKL, MLST8, MMAB, MPV17, MRPL11, MRPL12, MRPL13, MRPL2, MRPL27, MRPL3, MRPL35, MRPS11, MRPS14, MRPS15, MRPS16, MRPS17, MRPS18B, MRPS21, MRPS6, MRPS7, MSMO1, MT-ND2, MTHFD1, MTHFD2, MTHFS, MVK, NADK2, NAE1, NAGLU, NDUFS8, NEDD4, NEU1, NFKB2, NHERF1, NIT2, NME6, NPC1, NPC2, NQO1, NRBF2, NT5C, NUDT7, OASL, OAT, ORAI1, OSMR, P4HA1, PARK7, PCCA, PCCB, PCYT2, PDCD6IP, PDHA1, PDHB, PDIA3, PDIA4, PDIA6, PDK1, PDXK, PEX5, PEX6, PFAS, PFKM, PFKP, PFN1, PFN2, PGAM1, PGD, PGK1, PGM1, PGM2, PIP4K2A, PLA2G15, PLAA, PLCB3, PLCG1, PLCH1, PLD1, PNPT1, POFUT1, POLA1, POLE3, POLR2C, PPA2, PPID, PPIF, PPIH, PPP1R12C, PPP2R1A, PPP4R3A, PRDX1, PRDX5, PREP, PRKAR1A, PRKAR2A, PRKCI, PRPS1, PSAP, PSAT1, PSEN2, PSMC1, PSMC2, PSMD9, PTGES3, PTPA, PTPN11, PXMP2, PXN, PYCR2, QDPR, RAB9B, RAC2, RANBP2, RANBP3, RHEB, RPA3, RPL22L1, RPS21, RRAGA, RRAGC, RTN3, RTN4, RUBCN, RUFY1, RYK, SAR1A, SAR1B, SARS2, SAT2, SCD, SCD5, SDC1, SEC24C, SEMA3B, SEMA4B, SH2B1, SH2B3, SIRT3, SKIC8, SLC16A2, SLC1A3, SLC38A1, SLC7A1, SLC9A7, SLU7, SMC1A, SMS, SNAP25, SNAP29, SNX2, SNX33, SOAT1, SOD1, SORD, SPG21, SPR, SPTAN1, SRC, SRP68, SRP72, SSBP1, ST3GAL2, STEAP1, STMN1, STX1B, STX7, SUCLG1, SUCLG2, SULT1A1, SUMF1, SV2A, TAB1, TALDO1, TARS1, TBK1, TK2, TKT, TMBIM6, TMLHE, TNFRSF1A, TNPO3, TOP3A, TPM1, TPM3, TRIM5, TRIP10, TSG101, TST, TUBB6, TXNRD2, UAP1L1, UBE2H, UBE2O, UBE3B, UBE4A, UCHL1, UGGT1, UGT8, UMPS, UNG, URM1, VAC14, VAMP5, VCL, VEGFA, VPS18, VPS26A, VPS28, VPS29, VPS35, VPS37A, VPS4A, WASHC2A, XIAP, XPOT, XRN1, YWHAB, YWHAG, ZEB2
Column: 41419_2025_7617_MOESM4_ESM.xlsx-Cluster2_Pathway2Protein-Gene_name

Genes (533): ABCB10, ABCD1, ABCD3, ABHD16A, ABI2, ABL1, ABLIM3, ACAA2, ACAD8, ACADM, ACADVL, ACAT1, ACAT2, ACOT7, ACOT8, ACP1, ACSL3, ACTG1, ACTN1, ACTN4, ACTR3, ADAM10, ADCY3, ADCY9, AGPAT1, AGRN, AHNAK, AHR, ALCAM, ALDH6A1, ALDH7A1, ALG10, ALG11, ALG8, ALG9, ANAPC2, ANAPC7, ANK2, ANXA11, ANXA2, AP1M1, AP3B1, AP3D1, AP3M1, AP3S1, APH1B, ARAP1, ARF6, ARFGAP3, ARHGAP35, ARHGEF12, ARHGEF2, ARPC1A, ARPC2, ARPC4, ASAP1, ASPSCR1, ATG9A, ATP1A3, ATP2B4, ATP6V0A1, ATP6V0A2, ATP6V1B2, ATP6V1C1, ATP6V1D, ATP6V1E1, ATP7A, ATXN10, ATXN2L, B3GALT6, B4GALT3, BAK1, BCAT2, BIN1, BPNT2, C1GALT1, C1GALT1C1, C1R, CAD, CALM1, CAMK2D, CAPZA1, CAPZA2, CAPZB, CAV1, CD55, CD59, CD9, CD99, CDH2, CDIPT, CFL1, CHMP1B, CHMP2A, CHMP3, CHMP7, CHST12, CHST14, CHSY1, CKAP4, CLPB, CLTB, CNTNAP1, COL14A1, COX7A2, CPOX, CPSF1, CPSF2, CSGALNACT2, CSK, CSNK2A1, CSTF3, CTBP2, CTNNA1, CTNNB1, CTNNBL1, CTNND1, CUL4A, CUL4B, CUL5, CYB5R3, CYBRD1, CYC1, CYP2U1, DAB2, DAD1, DAG1, DCTD, DDOST, DDX3X, DDX42, DDX5, DDX6, DECR2, DGAT1, DHRS4, DHTKD1, DHX15, DHX16, DIAPH1, DKC1, DLAT, DNAJB2, DPYSL2, DVL2, DYNLT1, ECI2, EEF1A1, EFTUD2, EIF2AK2, EIF2AK3, EIF2S1, EIF4B, ELOC, ELOVL1, EPS15L1, ERBIN, ERCC1, ERLEC1, EXOC2, EXOC4, EXOC5, EXOC7, EXOSC5, FBL, FBXO22, FEN1, FGF2, FHL2, FKBP5, FKRP, FUCA1, FYCO1, FZD6, GALNT5, GBP1, GFPT1, GGCX, GK, GLCE, GNA11, GNAI2, GNAI3, GNB1, GNB4, GNL2, GNL3, GPX8, GRK5, GSK3B, GSPT1, GTF2H3, GTF2I, GYG1, HEATR1, HGF, HIBADH, HIP1, HLA-DRB5, HMBS, HMOX2, HNRNPM, HNRNPUL1, HRH1, HS2ST1, HSD17B4, HSD3B7, HYAL2, IL6ST, INPP5A, IPO13, IQGAP1, IRF3, ISG15, ITGA1, ITGA5, ITGB1, ITGB5, ITPA, ITPR1, ITPR3, KCNMA1, KIF7, KPNA3, LAMC1, LIG3, LTA4H, MAN1A1, MAN1A2, MAPK14, MARCKS, MBTPS2, MCM4, ME3, MED12, MFN2, MGAT1, MGAT2, MGLL, MIOS, MME, MRC2, MRPL1, MRPS5, MSH6, MT-ND1, MT-ND4, MT-ND5, MTMR6, MYO1B, MYO6, NARS1, NCBP1, NCK1, NCOR1, NDUFA12, NDUFA2, NDUFA6, NDUFB7, NDUFB9, NDUFS1, NDUFS4, NDUFS6, NDUFV1, NEDD4L, NELFA, NELFE, NF1, NF2, NOP58, NSFL1C, NT5C3A, NT5E, NUMBL, NUP107, NUP153, NUP160, NUP50, NUP62, NUP85, NUP98, NVL, NXF1, OAS3, OS9, OXA1L, PAK4, PAQR7, PARVB, PCBP2, PCK2, PCNA, PCYOX1, PCYT1A, PDSS2, PEX10, PEX12, PGAP1, PGM3, PIGX, PKN1, PLAU, PLCD1, PLD3, PLEKHM2, PLPP1, PLXNA2, PLXNB2, PML, POLB, POLD1, POLD2, POLD3, POLR1E, POLR2A, POLR2B, POLR2H, POLR3C, PPIA, PPIL1, PPM1A, PPOX, PPP1CB, PPP1CC, PPP1R12A, PPP2CA, PPP2R5E, PPP3CA, PRCP, PRKCA, PRKDC, PRNP, PRPF4, PRPF8, PSD3, PSEN1, PSMB4, PSMD4, PSMF1, PUF60, PVR, PYCR1, PYCR3, PYGB, PYGL, QPRT, RAB7B, RAB8A, RACK1, RAD23A, RAF1, RASA2, RB1, RDX, RECK, RELA, RETSAT, REXO2, RFC2, RFC5, RGS3, RHOA, ROBO1, ROCK1, ROCK2, RPL10, RPL10A, RPL11, RPL12, RPL13, RPL17, RPL18, RPL18A, RPL19, RPL21, RPL23A, RPL24, RPL27, RPL28, RPL3, RPL31, RPL35, RPL35A, RPL8, RPLP0, RPN2, RPS13, RPS14, RPS19, RPS20, RPS5, RPS6, RPS7, RRAS, S100A10, SARS1, SBDS, SCARB2, SCRIB, SDHC, SEC11A, SEC13, SEC23A, SEC24D, SEC61A1, SEC61B, SEH1L, SEL1L, SEMA3A, SEPTIN7, SEPTIN8, SEPTIN9, SERINC3, SERPINB6, SF3A1, SF3A2, SF3B1, SF3B6, SGPP1, SH3GL1, SH3GLB1, SH3KBP1, SIGMAR1, SIPA1, SKIC3, SLC16A3, SLC22A4, SLC25A10, SLC25A29, SLC2A1, SLC39A10, SLC3A2, SLC9A6, SMAD2, SMAD3, SMAP2, SMURF1, SNRNP70, SNRPA1, SNRPD1, SNRPD2, SNRPF, SNX5, SPART, SPCS2, SPTLC2, SRPK1, SRPRA, SRPRB, SRSF1, SRSF5, SSB, SSR1, SSR3, STAG2, STAMBP, STT3A, STX18, STX4, STX5, SUCLA2, SYMPK, SYNJ1, SYNJ2, TAF1, TAF6, TAOK1, TAOK2, TAP1, TAP2, TBC1D15, TECR, TELO2, TFE3, TFG, THBS1, THOC1, THOC2, TJP2, TLR3, TNC, TNFRSF10B, TP53BP1, TPM4, TPR, TRAM1, TRIM21, TRIM25, TRIP12, TRIP6, TRPM4, TRRAP, TSPO, TUSC3, TYK2, UBA3, UBA7, UBE2E3, UBE2I, UBE2L3, UBE2S, UBE2Z, UFD1, UGP2, UPF3B, UQCR10, UQCRC1, UQCRC2, UQCRFS1, UQCRH, USE1, VARS1, VASP, VCAN, VIM, VKORC1L1, VPS26B, VPS41, VPS4B, VTA1, WASHC5, WDR5, WDR7, WDR82, WFS1, XPO5, XPO7, YES1, YWHAE, YWHAH, YWHAQ, ZFYVE1, ZMAT2
Column: 41419_2025_7617_MOESM4_ESM.xlsx-Cluster3_Pathway2Protein-Gene_name

Genes (91): ABCC1, ABCC5, AGPAT3, ANPEP, ANTXR2, APCDD1L, ATM, ATXN1, BNIP3L, CACNA2D1, CADM1, CASP1, CD47, CD81, CHST11, COL1A1, COL1A2, COL5A1, COL5A2, COL6A1, COL6A2, COL8A1, CTBP1, CTNND2, DCAF1, DCN, DGUOK, DMD, EFNA5, ENTPD6, EPHA4, EPHB4, ESPL1, FABP3, FN1, FRMD6, FSCN1, FZD7, GPX4, HSPG2, IGFBP3, IQGAP3, ITGA11, ITGA6, ITGA8, KCNQ5, KIT, LAMA4, LAMB2, LPAR1, LPCAT2, LTBP1, MAVS, MGRN1, MSH2, MYO10, NCAM2, NGEF, NME3, NRG1, NTNG1, ORC6, PAFAH1B2, PDGFRA, PIGG, PIGW, PLCB1, PLCB4, PLPP3, PTPN13, PTPRS, RASA4B, RBPJ, ROR1, RPA1, RPS6KA4, RXRB, SDC2, SGCB, SGCD, SIPA1L3, SLC37A4, SLC39A7, SLC7A11, SLITRK6, SMAD4, TP53, UBE2K, WIPF1, WNT5A, XYLT1
Column: 41419_2025_7617_MOESM4_ESM.xlsx-Cluster4_Pathway2Protein-Gene_name

Genes (433): A2M, AARS2, ABCB8, ABCC2, ABCC3, ABCC4, ABCD4, ABI1, ABLIM1, ACAP2, ACP2, ACVR1, ADA, ADAM17, ADCY6, ADCY7, ADCY8, AFDN, AFG3L2, AGPAT5, AGPS, AIFM1, AIFM2, AKAP13, ALAD, ALDH1B1, ALDH3B1, ALDH4A1, ALG1, ALG2, AMFR, AOC1, AP1G1, AP1S1, AP2A2, AP2B1, AP2S1, APOE, APP, ARAP3, ARFGAP1, ARFGEF2, ARHGEF11, ARSB, ATG101, ATP1B1, ATP6AP1, ATP6V0D1, AXL, B2M, B3GNT2, B4GALNT1, B4GALT1, B4GALT7, BAG2, BAX, BCKDHA, BCKDHB, BCL2L13, BET1L, BNIP1, CALCOCO2, CALD1, CANT1, CANX, CCNT1, CD2AP, CD40, CD44, CD46, CES2, CHST3, CLCN3, CLU, COA3, COX19, COX5B, COX6B1, COXFA4, CREB3L1, CRKL, CRYAB, CSNK1E, CSNK1G1, CSNK1G3, CSNK2A2, CSNK2B, CTSB, CYB5R1, CYFIP2, CYP1B1, DARS1, DDX19A, DDX23, DERL1, DHCR7, DHODH, DHX38, DLG1, DLG5, DNAJA2, DNAJC1, DNAJC10, DNAJC5, DSE, DUSP3, DYNC1LI2, ECH1, EHD4, EIF2AK4, EIF2B1, ELOVL5, ENPP4, EPHB2, EPHX1, EZR, FARP2, FAS, FBXW11, FKTN, FLOT1, FLOT2, FMO3, FXN, FZD1, FZD2, GAA, GALNT10, GALNT11, GALNT13, GART, GCLC, GCNT1, GGH, GLG1, GM2A, GNAI1, GNAQ, GNL3L, GNPAT, GNPTAB, GNPTG, GOSR1, GOSR2, GPC1, GPD2, GSK3A, GSTK1, GSTP1, GTF2H1, GUCY1B1, GXYLT1, GYS1, HACD1, HACD2, HARS1, HARS2, HKDC1, HLA-A, HLA-B, HLA-C, HSD17B11, HSD17B12, HSD17B6, HSD17B7, HSPA1A, HSPA2, HSPA4L, HSPA5, HSPB1, HTT, IFNGR1, IGF1R, IGF2R, IL13RA2, ILK, INSR, IST1, ITGAV, ITGB3, ITPR2, KCNN4, KDM6A, KIDINS220, KIF3A, KIF5B, KIF5C, KLC1, KLC2, KRAS, KRIT1, LAMTOR5, LANCL1, LGR4, LIPA, LMAN2, LNPEP, LPCAT3, LSM6, LSS, LY96, M6PR, MAN2A1, MAOA, MAP3K20, MAPT, MARS2, MECR, MET, MFSD8, MICA, MINPP1, MMP15, MMP2, MMP3, MMUT, MPC1, MPC2, MPDZ, MPI, MRAS, MSH3, MT-CO1, MT-CO2, MTM1, MTOR, MYH10, MYH14, MYH9, MYL12B, MYL6, MYL6B, MYL9, MYO1D, MYO1E, NAGA, NAPEPLD, NAT10, NBR1, NCAM1, NCSTN, NDUFAF3, NDUFAF4, NDUFS2, NDUFS3, NDUFS7, NECTIN2, NEO1, NLN, NOB1, NOS1AP, NOTCH1, NSF, NTPCR, NUDT9, NUP214, NUP43, NUP93, ORC5, OSBPL5, P2RX4, P4HA2, P4HB, PALS1, PAPOLA, PARD3, PARP4, PARVA, PCBD2, PDE8A, PDK2, PDK3, PDPK1, PEX11B, PEX13, PEX16, PEX3, PGAM5, PI4K2A, PI4K2B, PIP4K2C, PIP4P1, PIP4P2, PIP5K1A, PISD, PLCD3, PLD2, PLEKHM1, PODXL, POLR1G, POLR3A, POMGNT2, PPT1, PREB, PRKCSH, PRKD2, PROCR, PSPH, PTGES, PTGES2, PTPN1, PTPN2, PTPRM, PXMP4, RAB11A, RAB11B, RAB11FIP2, RAB14, RAB2A, RAB31, RAB35, RAB5B, RAB5C, RAE1, RALB, RALBP1, RAP1B, RAP2C, RAPGEF2, RARS2, RASAL2, RBX1, RGMB, RHOB, RHOG, RHOQ, RHOT1, RHOT2, RICTOR, RIPK1, RNF185, RNF5, RNMT, RPTOR, RRAS2, SCO2, SEC61A2, SELENOS, SEMA3C, SEMA4C, SF3B3, SHC1, SHMT2, SIL1, SLC11A2, SLC12A2, SLC1A5, SLC25A17, SLC26A2, SLC27A1, SLC27A4, SLC29A1, SLC31A1, SLC38A9, SLC39A11, SLC39A14, SLC44A1, SMPD2, SMPD4, SMYD3, SNAP23, SNCA, SNX3, SNX9, SPG11, SPTLC1, SQLE, SQSTM1, SREBF1, SRGAP2, SRP14, SRP54, SRP9, ST6GALNAC4, STAM, STARD3, STAT6, STIM1, STIM2, STK10, STT3B, STX12, STX16, STX17, STX2, STX3, STX6, STX8, STXBP1, TARS2, TCERG1, TCIRG1, TCOF1, TFEB, TFPI, TGFB1, TGFB2, TGFBR1, TLN2, TMEM33, TNFRSF21, TOMM40, TOMM40L, TPCN1, TPP1, TRADD, TRIM32, TUBG1, TXNDC12, TXNDC5, UBE2G2, UBQLN1, UGGT2, ULBP1, ULBP2, ULBP3, UNC5B, USP30, UST, UXS1, VARS2, VDAC1, VDAC2, VMP1, VPS45, VTI1A, WASHC3, WWP1, WWP2, YAP1, YARS2, YBX3, ZYX
Column: 41419_2025_7617_MOESM4_ESM.xlsx-Cluster5_Pathway2Protein-Gene_name

Genes (167): AASDHPPT, ABCA2, ABCA3, AFF4, AHCTF1, AHCYL1, AKR1C1, ALDH3A2, APEX1, APOBEC3B, APRT, ARID1A, ARID1B, ARID2, ATF6, B4GAT1, BRD7, CAB39, CAST, CBR1, CBR3, CDC23, CDC27, CDS2, CFL2, CHD4, CHD8, COA4, COL6A3, COMT, CPSF3, CRNKL1, CROT, CYFIP1, DDB1, DDB2, DDX39B, DHX33, DHX36, DNMT1, DYNC1LI1, EGFR, EHD2, EHMT1, EI24, ELAVL1, ELMO2, EMG1, ENPP1, EZH2, FAT4, FIP1L1, FOSL1, FOSL2, FOXP1, GAR1, GCDH, GSTM2, GTF2B, H2AC20, H2AC25, H2AZ2, H2BC12L, H2BC21, H4C16, HDAC2, HMGB1, IMP3, JAG1, JUND, KEAP1, KIF22, KYAT3, LMAN1, LMNA, LMNB1, LMNB2, MACROH2A1, MAP4K4, MAPKAPK3, MBTPS1, MFN1, MLLT1, MPG, MRE11, MTMR1, NBN, NCEH1, NDUFC1, NELFCD, NOP56, NSD2, NSMAF, NUDT12, NUDT16L1, NUP133, ORC2, PABPN1, PANX1, PCF11, PDGFRB, PLAUR, PLRG1, PMAIP1, POM121, POMK, PPIE, PPM1B, PPP3R1, PRPF19, PRPF40A, PSIP1, PWP2, RAD50, RAP1A, RASA1, RBBP4, RBM25, RFC1, RFC4, RIN1, RPL22, RRBP1, SART1, SF3A3, SIN3A, SLC17A5, SLC25A4, SLC25A6, SLC39A6, SLC7A5, SMARCA4, SMARCC1, SMARCC2, SMARCD1, SMARCD2, SNRNP40, SNU13, SORT1, SP100, SPHK2, SPTLC3, SS18, SUPT5H, SYVN1, TADA3, TAF2, TARDBP, TBL3, TEAD1, TOP2A, TOP2B, TP53I3, TPMT, U2AF1, UBXN1, ULK1, UPF1, USP39, UTP15, WDR3, WDR36, XRCC1, XRCC5, XRCC6, XRN2, ZEB1
Column: 41419_2025_7617_MOESM4_ESM.xlsx-Cluster6_Pathway2Protein-Gene_name

Paper: PMC12009364
